Gene lists read by software from the paper's tables and supplementary files (Rummagene). Names were converted to human gene symbols, whatever the organism studied; row order is not kept.

Genes (18): DCAF11, ATP8A1, H2BC5, FAXDC2, RTP4, THTPA, TNFSF13, KLHL9, NUDT7, H2AC6, EPB41L4A, TMCO4, CACHD1, EMB, SH3BGRL, GHR, BTN3A3, CHST4
Column: ijms-25-02270.nxml-Table_1-Univariate_Analysis

Genes (18): ATP8A1, H2AC6, ADH1B, PLEKHH1, ARHGAP44, EMB, EPB41L4A, BTN3A3, RTP4, THTPA, PRIMA1, FOXO4, KLHL9, CHST4, CACHD1, TNFSF13, GHR, H2BC5
Column: ijms-25-02270.nxml-Table_1-Unnamed_3

Paper: PMC10889779
